Paper: PMC11148107 (part 3 of 3)
Gene lists read by software from the paper's tables and supplementary files (Rummagene). Names were converted to human gene symbols, whatever the organism studied; row order is not kept.

Column: 44320_2024_37_MOESM6_ESM.xlsx-Rab2A-GDP-genes
Genes (553): AARS1, ABCE1, ABRACL, ACAT1, ACAT2, ACBD3, ACLY, ACO1, ACOT2, ACP1, ACTA1, ACTG1, ACTL6A, ACTN1, ACTR1A, ACTR2, ADH5, ADK, AGPS, AHCY, AIFM1, AK2, ALDOA, ALYREF, ANAPC1, ANXA11, ANXA5, APEX1, APMAP, ARCN1, ARF1, ARHGDIA, ARL8B, ARPC2, ATG7, ATP1B3, ATP5F1A, ATP5F1B, ATP6V1B2, BPNT2, BSG, BTAF1, BTF3, BUB3, C1QBP, CALM1, CALR, CALU, CAND1, CAND2, CANX, CAPRIN1, CAPZB, CBR1, CCT2, CCT3, CCT4, CCT5, CCT6A, CCT7, CCT8, CD2BP2, CDC37, CDC73, CFAP20, CFL2, CHID1, CHMP4B, CKAP5, CKB, CLIC4, CLTC, CMPK1, CNOT9, COPA, COPB1, COPB2, COPE, COPG1, COPS4, COPS7A, COPS7B, COTL1, COX6B1, CPNE1, CPNE3, CPOX, CSE1L, CSNK2B, CSTF3, CTNNA1, CTNNBL1, CTNND1, CUL1, CUL4B, CUTA, CWC27, CYCS, CYRIB, DDOST, DDT, DDX1, DDX17, DDX39B, DDX3X, DDX5, DDX54, DDX6, DEK, DENR, DHFR, DHX9, DIMT1, DNAJA2, DNM1L, DNM2, DNPEP, DRG1, DSG2, DYNC1H1, DYNC1LI1, DYNLL1, ECHS1, ECPAS, EEF1A1, EEF1B2, EEF1D, EEF1G, EEF2, EFTUD2, EIF2S2, EIF3A, EIF3B, EIF3C, EIF3D, EIF3E, EIF3G, EIF3M, EIF4A1, EIF4A3, EIF4E, EIF5, EIF5A, EIF5B, EMC10, EMD, ENO1, ENO2, EPHX2, EPRS1, ERP29, ESYT2, ETF1, EXOSC1, FARSA, FASN, FASTKD2, FASTKD4, FDX1, FERMT2, FHL1, FLNA, FLNB, FLNC, FNTA, FSCN1, FUBP1, FUS, GANAB, GAPDH, GARS1, GART, GCAT, GCN1, GCSH, GDI2, GEMIN2, GGCT, GLO1, GLOD4, GMPS, GNB1, GNB2, GPI, GRSF1, GSPT1, GSS, GSTM2, GSTP1, GTF2I, H2AC21, H2AC4, HADHA, HADHB, HARS1, HDAC1, HDGFL2, HDHD5, HDLBP, HMGB2, HMGN5, HNRNPA0, HNRNPA2B1, HNRNPA3, HNRNPC, HNRNPD, HNRNPH1, HNRNPH2, HNRNPK, HNRNPL, HNRNPM, HNRNPR, HNRNPU, HNRNPUL1, HNRNPUL2, HSD17B10, HSD17B12, HSD17B4, HSP90AA1, HSP90AB1, HSPA1A, HSPA1L, HSPA4, HSPA4L, HSPA8, HSPA9, HSPBP1, HSPD1, HSPH1, HUWE1, HYOU1, IARS1, IDI1, ILF2, IMPDH2, IPO11, IPO5, IPO7, IPO9, IQGAP1, ISOC1, ISYNA1, JMJD6, KARS1, KHDRBS1, KNTC1, KPNA3, KPNB1, LAMTOR4, LAMTOR5, LAP3, LARP7, LARS1, LAS1L, LDHA, LDHB, LIG1, LMAN2, LONP1, LRPPRC, LRRC47, LSM12, LSM14A, LSM7, LYPLA1, MAGOH, MAPK1, MCM2, MCM3, MCM4, MCTS1, MDH1, MDH2, MDN1, MIF, MOCS2, MPI, MRI1, MRPL10, MRPL21, MRPL41, MSN, MTHFD1, MTREX, MYG1, MYH9, MYL12A, MYL6, MYO1B, NAA35, NAA50, NACA, NAMPT, NAP1L1, NAP1L4, NARS1, NASP, NCAM1, NCAPD2, NDUFA5, NDUFS1, NDUFS2, NELFA, NHLRC2, NME1, NME2, NONO, NPM1, NPM3, NSF, NSUN2, NT5C2, NT5DC1, NUCLEOLIN, NUDCD3, NUDT21, NUP205, NUP93, OSBP, P4HB, PA2G4, PABPC1, PAICS, PARK7, PARP1, PCNA, PDCD5, PDCD6, PDIA3, PDIA4, PDIA5, PDXP, PEBP1, PEPD, PFKL, PFN1, PGAM1, PGD, PGK1, PGLS, PGM1, PGM3, PHF5A, PHGDH, PKM, PLCG1, PLOD3, PLPBP, PLS1, PMM2, PNPT1, POFUT1, POLA2, POLE, POLR3E, PPA1, PPIA, PPIB, PPME1, PPP1CA, PPP2CA, PPP4R2, PRDX1, PRDX2, PRDX3, PRDX4, PRDX6, PRIM1, PRKDC, PRMT1, PRMT3, PRMT5, PRPF19, PRPF31, PRPF8, PRPS2, PSMA4, PSMA5, PSMB1, PSMB3, PSMB4, PSMC3, PSMD1, PSMD11, PSMD13, PSMD14, PSMD2, PSMD7, PSMD8, PSME3, PSPC1, PTBP1, PUM3, PWP1, PYCR2, PYGL, RAB1B, RAB7A, RACK1, RAD23B, RAD9A, RAN, RANBP1, RAP2C, RARS1, RBBP4, RBM14, RBM22, RBM3, RBM8A, RCN2, RCOR1, RDX, REXO2, RFC5, RHOA, RHOC, RNH1, RPA3, RPL10, RPL10A, RPL15, RPL21, RPL3, RPL4, RPL5, RPL6, RPL7A, RPL8, RPL9, RPLP2, RPN2, RPRD1B, RPS13, RPS15, RPS17, RPS18, RPS2, RPS20, RPS21, RPS24, RPS28, RPS3, RPS3A, RPS4X, RPS7, RPS8, RPSA, RRAGC, RTCB, RWDD1, SARS1, SCFD1, SDHA, SEC24C, SEPTIN11, SEPTIN9, SERBP1, SF3A1, SF3A2, SF3A3, SF3B1, SF3B3, SF3B5, SFPQ, SKP1, SLC25A5, SMARCB1, SMC2, SND1, SNRPD3, SNRPE, SOD1, SPAG7, SRM, SRP14, SRRT, SRSF1, SRSF11, SRSF3, SRSF4, SSB, SSBP1, STAM, STIP1, STRAP, STT3B, SUB1, SUMO3, SYNCRIP, TAGLN2, TALDO1, TARDBP, TBL1X, TCOF1, TCP1, TIGAR, TIMM8A, TK1, TKT, TLN1, TMED10, TMED5, TMED9, TMEM115, TMT1A, TNPO1, TOM1L2, TOP1, TP53BP1, TPT1, TRAP1, TRIP13, TRMT1L, TRRAP, TTLL12, TUBA1C, TUBB, TUBB2A, TUBB4B, TUBB6, U2AF2, UBA1, UBAP2L, UBE2O, UBE2S, UBR4, UCHL1, UGDH, UPF1, UROD, USP15, USP39, UTRN, VAT1, VDAC3, VIM, VTA1, WARS1, WASHC5, WDR77, XPNPEP1, XPO1, XPO5, XRCC5, XRCC6, XRN2, YARS1, YARS2, YWHAE, YWHAG, ZC3HAV1, ZRANB2

Column: 44320_2024_37_MOESM6_ESM.xlsx-Rab2A-GDP-all_genes
Genes (549): AARS1, ABCE1, ABRACL, ACAT1, ACAT2, ACBD3, ACLY, ACO1, ACP1, ACTA1, ACTG1, ACTL6A, ACTN1, ACTR1A, ACTR2, ADH5, ADK, AGPS, AHCY, AIFM1, AK2, ALDOA, ALYREF, ANAPC1, ANXA11, ANXA5, APEX1, APMAP, ARCN1, ARF1, ARHGDIA, ARL8B, ARPC2, ATG7, ATP1B3, ATP5F1A, ATP5F1B, ATP6V1B2, BPNT2, BSG, BTAF1, BTF3, BUB3, C1QBP, CALR, CALU, CAND1, CAND2, CANX, CAPRIN1, CAPZB, CBR1, CCT2, CCT3, CCT4, CCT5, CCT6A, CCT7, CCT8, CD2BP2, CDC37, CDC73, CFAP20, CFL2, CHID1, CHMP4B, CKAP5, CKB, CLIC4, CLTC, CMPK1, CNOT9, COPA, COPB1, COPB2, COPE, COPG1, COPS4, COPS7A, COPS7B, COTL1, COX6B1, CPNE1, CPNE3, CPOX, CSE1L, CSNK2B, CSTF3, CTNNA1, CTNNBL1, CTNND1, CUL1, CUL4B, CUTA, CWC27, CYCS, CYRIB, DDOST, DDT, DDX1, DDX17, DDX39B, DDX3X, DDX5, DDX54, DDX6, DEK, DENR, DHFR, DHX9, DIMT1, DNAJA2, DNM1L, DNM2, DNPEP, DRG1, DSG2, DYNC1H1, DYNC1LI1, DYNLL1, ECHS1, ECPAS, EEF1A1, EEF1B2, EEF1D, EEF1G, EEF2, EFTUD2, EIF2S2, EIF3A, EIF3B, EIF3C, EIF3D, EIF3E, EIF3G, EIF3M, EIF4A1, EIF4A3, EIF4E, EIF5, EIF5A, EIF5B, EMC10, EMD, ENO1, ENO2, EPHX2, EPRS1, ERP29, ESYT2, ETF1, EXOSC1, FARSA, FASN, FASTKD2, FASTKD4, FDX1, FERMT2, FHL1, FLNA, FLNB, FLNC, FNTA, FSCN1, FUBP1, FUS, GANAB, GAPDH, GARS1, GART, GCAT, GCN1, GCSH, GDI2, GEMIN2, GGCT, GLO1, GLOD4, GMPS, GNB1, GNB2, GPI, GRSF1, GSPT1, GSS, GSTM2, GSTP1, GTF2I, H2AC21, HADHA, HADHB, HARS1, HDAC1, HDGFL2, HDHD5, HDLBP, HMGB2, HMGN5, HNRNPA0, HNRNPA2B1, HNRNPA3, HNRNPC, HNRNPD, HNRNPH1, HNRNPH2, HNRNPK, HNRNPL, HNRNPM, HNRNPR, HNRNPU, HNRNPUL1, HNRNPUL2, HSD17B10, HSD17B12, HSD17B4, HSP90AA1, HSP90AB1, HSPA1L, HSPA4, HSPA4L, HSPA8, HSPA9, HSPBP1, HSPD1, HSPH1, HUWE1, HYOU1, IARS1, IDI1, ILF2, IMPDH2, IPO11, IPO5, IPO7, IPO9, IQGAP1, ISOC1, ISYNA1, JMJD6, KARS1, KHDRBS1, KNTC1, KPNA3, KPNB1, LAMTOR4, LAMTOR5, LAP3, LARP7, LARS1, LAS1L, LDHA, LDHB, LIG1, LMAN2, LONP1, LRPPRC, LRRC47, LSM12, LSM14A, LSM7, LYPLA1, MAGOH, MAPK1, MCM2, MCM3, MCM4, MCTS1, MDH1, MDH2, MDN1, MIF, MOCS2, MPI, MRI1, MRPL10, MRPL21, MRPL41, MSN, MTHFD1, MTREX, MYG1, MYH9, MYL12A, MYL6, MYO1B, NAA35, NAA50, NACA, NAMPT, NAP1L1, NAP1L4, NARS1, NASP, NCAM1, NCAPD2, NDUFA5, NDUFS1, NDUFS2, NELFA, NHLRC2, NME1, NME2, NONO, NPM1, NPM3, NSF, NSUN2, NT5C2, NT5DC1, NUCLEOLIN, NUDCD3, NUDT21, NUP205, NUP93, OSBP, P4HB, PA2G4, PABPC1, PAICS, PARK7, PARP1, PCNA, PDCD5, PDCD6, PDIA3, PDIA4, PDIA5, PDXP, PEBP1, PEPD, PFKL, PFN1, PGAM1, PGD, PGK1, PGLS, PGM1, PGM3, PHF5A, PHGDH, PKM, PLCG1, PLOD3, PLPBP, PLS1, PMM2, PNPT1, POFUT1, POLA2, POLE, POLR3E, PPA1, PPIA, PPIB, PPME1, PPP1CA, PPP2CA, PPP4R2, PRDX1, PRDX2, PRDX3, PRDX4, PRDX6, PRIM1, PRKDC, PRMT1, PRMT3, PRMT5, PRPF19, PRPF31, PRPF8, PRPS2, PSMA4, PSMA5, PSMB1, PSMB3, PSMB4, PSMC3, PSMD1, PSMD11, PSMD13, PSMD14, PSMD2, PSMD7, PSMD8, PSME3, PSPC1, PTBP1, PUM3, PWP1, PYCR2, PYGL, RAB1B, RAB7A, RACK1, RAD23B, RAD9A, RAN, RANBP1, RAP2C, RARS1, RBBP4, RBM14, RBM22, RBM3, RBM8A, RCN2, RCOR1, RDX, REXO2, RFC5, RHOA, RHOC, RNH1, RPA3, RPL10, RPL10A, RPL15, RPL21, RPL3, RPL4, RPL5, RPL6, RPL7A, RPL8, RPL9, RPLP2, RPN2, RPRD1B, RPS13, RPS15, RPS17, RPS18, RPS2, RPS20, RPS21, RPS24, RPS28, RPS3, RPS3A, RPS4X, RPS7, RPS8, RPSA, RRAGC, RTCB, RWDD1, SARS1, SCFD1, SDHA, SEC24C, SEPTIN11, SEPTIN9, SERBP1, SF3A1, SF3A2, SF3A3, SF3B1, SF3B3, SF3B5, SFPQ, SKP1, SLC25A5, SMARCB1, SMC2, SND1, SNRPD3, SNRPE, SOD1, SPAG7, SRM, SRP14, SRRT, SRSF1, SRSF11, SRSF3, SRSF4, SSB, SSBP1, STAM, STIP1, STRAP, STT3B, SUB1, SUMO3, SYNCRIP, TAGLN2, TALDO1, TARDBP, TBL1X, TCOF1, TCP1, TIGAR, TIMM8A, TK1, TKT, TLN1, TMED10, TMED5, TMED9, TMEM115, TMT1A, TNPO1, TOM1L2, TOP1, TP53BP1, TPT1, TRAP1, TRIP13, TRMT1L, TRRAP, TTLL12, TUBA1C, TUBB, TUBB2A, TUBB4B, TUBB6, U2AF2, UBA1, UBAP2L, UBE2O, UBE2S, UBR4, UCHL1, UGDH, UPF1, UROD, USP15, USP39, UTRN, VAT1, VDAC3, VIM, VTA1, WARS1, WASHC5, WDR77, XPNPEP1, XPO1, XPO5, XRCC5, XRCC6, XRN2, YARS1, YARS2, YWHAE, YWHAG, ZC3HAV1, ZRANB2

Column: 44320_2024_37_MOESM6_ESM.xlsx-Rab5A-GTP_Interactors-genes
Genes (397): ABCD3, ABCF1, ABCF2, ACACA, ACADM, ACAT1, ACBD3, ACLY, ACSL3, ACTN1, ADD3, AFDN, AGK, AHSA1, AIFM1, ALDH3A2, ALDOA, ANKFY1, ANXA2, AP2M1, AP3D1, ARCN1, ARF1, ARHGAP1, ATAD3A, ATP1A1, ATP2A2, ATP5F1A, ATP5F1B, ATP5F1C, ATXN2L, BAX, BSG, BZW1, CACYBP, CANX, CAP1, CC2D1A, CCDC47, CCT2, CCT3, CCT4, CCT5, CCT8, CDC37, CFL1, CHD4, CHMP5, CIAPIN1, CISD1, CISD2, CKAP4, CKAP5, CKB, CKMT1A, CNN3, CNP, COPA, COPG1, COPG2, CORO1B, CPSF3, CRK, CRKL, CS, CSDE1, CSE1L, CTNND1, CTPS1, CYB5B, CYB5R1, CYB5R3, DBN1, DDX39B, DDX3X, DDX54, DEK, DHX16, DHX29, DHX9, DNM1L, EEF1A1, EEF1B2, EEF1G, EEF2, EFHD2, EGLN1, EIF3A, EIF3B, EIF3C, EIF4A1, EIF4B, EIF4G1, EIF4G2, EIF4H, EIF5, EIF5A, EIF5B, EMD, ENO1, EPB41, EPB41L2, EPS15L1, ESYT1, ESYT2, ETF1, ETFA, EZR, FAF2, FASN, FERMT2, FHOD1, FKBP4, FKBP8, FLNB, GAPDH, GAPVD1, GCN1, GDI2, GEMIN5, GNL3, GORASP2, GOT2, GPI, GTPBP4, H1-10, HACD3, HBS1L, HCFC1, HDLBP, HK1, HK2, HNRNPC, HNRNPD, HNRNPK, HNRNPM, HNRNPU, HPRT1, HSD17B10, HSP90AA1, HSP90AB1, HSP90B1, HSPA1A, HSPA4, HSPA4L, HSPA5, HSPA8, HSPA9, HSPD1, HSPE1, HSPH1, IARS2, IGF2BP1, IGF2R, ILF2, IMPDH2, IPO5, IPO7, IPO9, IRS4, JPT2, KIF5B, KPNB1, KTN1, LARP1, LDHA, LDHB, LETM1, LMAN1, LONP1, LRPPRC, LRRC40, LRRC59, LUC7L2, LYAR, LYPLA2, MAP4, MARCKS, MARCKSL1, MDH2, MRE11, MT-CO2, MTDH, MTHFD1, MTHFD1L, MYBBP1A, MYH9, MYO6, NME1, NME2, NOC3L, NOL9, NOP56, NPLOC4, NPM1, NSDHL, NSFL1C, NUCLEOLIN, NUDC, OLA1, OSBPL9, PA2G4, PABPC1, PAICS, PARP1, PCBP1, PCBP2, PDCD5, PDHA1, PDIA3, PDIA4, PDIA6, PDLIM1, PDLIM5, PFAS, PFN1, PGK1, PGRMC1, PGRMC2, PHB1, PHB2, PHF6, PHGDH, PKM, PKN2, PLIN3, PLS3, PPIA, PPIB, PRDX1, PRDX2, PRDX3, PRDX6, PREB, PRKAR2A, PRKDC, PRPF19, PRPF6, PRPF8, PRPS1, PSMC2, PSMC5, PSMD4, PTPN1, RAB11A, RAB1A, RAB21, RAB3GAP1, RAB3GAP2, RAB6A, RAB7A, RAB8A, RACK1, RAD50, RAN, RANBP1, RANBP2, RANGAP1, RPL10, RPL11, RPL12, RPL13, RPL13A, RPL14, RPL17, RPL18, RPL18A, RPL19, RPL21, RPL22, RPL23, RPL23A, RPL24, RPL26, RPL27, RPL27A, RPL28, RPL3, RPL30, RPL31, RPL32, RPL34, RPL35, RPL36, RPL36A, RPL37A, RPL38, RPL4, RPL6, RPL7, RPL7A, RPL8, RPLP0, RPLP2, RPN1, RPS10, RPS11, RPS12, RPS13, RPS14, RPS15A, RPS16, RPS17, RPS18, RPS19, RPS2, RPS20, RPS23, RPS24, RPS25, RPS26, RPS27A, RPS29, RPS3, RPS3A, RPS4X, RPS5, RPS6, RPS7, RPS8, RPS9, RPSA, RRP12, RUVBL1, RUVBL2, SAR1B, SCFD1, SCRIB, SCYL1, SEC23IP, SEPTIN11, SEPTIN2, SERBP1, SFPQ, SH3GL1, SHMT2, SLC1A5, SLC25A1, SLC25A3, SLC25A5, SLC3A2, SND1, SNRPE, SNX2, SRP68, SRPRA, SSB, SSBP1, ST13, STIP1, STMN1, STRAP, SUGT1, SYAP1, TAGLN2, TBL2, TCP1, TFRC, TIPRL, TKT, TLN1, TMPO, TNPO1, TOMM22, TOMM70, TOP1, TPD52L2, TPI1, TPR, TRAP1, TTC1, TUBB4B, TUFM, TWF1, TXNL1, U2AF2, UBA1, UBE2M, UNC45A, USP10, USP15, VAMP2, VAPA, VAPB, VCL, VCP, VDAC2, VIM, VPS16, VPS45, WDR11, XPO1, XPOT, XRCC6, YWHAE, YWHAZ, ZC3HAV1

Column: 44320_2024_37_MOESM6_ESM.xlsx-Rab5A-GDP_Interactors-genes
Genes (342): ABCD3, ABCF1, ABCF2, ACACA, ACAT1, ACBD3, ACTN4, AFDN, AHSA1, AIFM1, ALDH3A2, AMOT, ANXA2, AP2B1, AP3D1, ARCN1, ARF1, ARHGAP1, ARRB2, ATAD3A, ATP1A1, ATP2A2, ATP5F1A, ATP5F1B, ATP5F1C, ATXN2L, BAX, CACYBP, CAD, CANX, CBR1, CCDC43, CCDC47, CCT8, CHD4, CHERP, CHMP4B, CHMP5, CIAPIN1, CISD1, CISD2, CKAP4, CKAP5, CNN3, CNOT1, COPB1, COPG1, COPG2, CORO1B, COXFA4, CPSF3, CRK, CRKL, CSDE1, CTNND1, CTPS1, CTTN, CYB5A, CYB5B, CYFIP1, DBNL, DDX17, DDX18, DDX24, DDX3X, DDX54, DHX15, DHX16, DHX29, DHX9, DNM1L, DSG2, DYNC1H1, EEF1A1, EEF2, EFHD2, EGLN1, EIF4B, EIF4G1, EIF4G2, EIF5, EIF5A, EIF5B, ELAC2, ELP1, EMD, ENO1, EPB41, EPB41L2, EPS15L1, ESYT1, ESYT2, EXOC2, EZR, FAF2, FANCI, FASN, FERMT2, FHL1, FHOD1, FLNB, FLNC, GAPDH, GAPVD1, GCN1, GEMIN5, GNL3, GTPBP4, H1-10, HACD3, HBS1L, HCFC1, HDLBP, HK1, HK2, HNRNPK, HNRNPU, HSP90AA1, HSP90AB1, HSP90B1, HSPA1A, HSPA4L, HSPA8, HSPD1, HSPH1, HTATSF1, IARS2, IGF2R, IMMT, IPO5, IPO7, IPO9, IRS4, ITGB1, JPT2, JUP, KIF11, KIF5B, KTN1, LAP3, LARP1, LAS1L, LETM1, LRPPRC, LRRC59, LRRFIP1, LUC7L2, LUC7L3, LYAR, LYPLA2, MAP4, MARCKS, MCCC2, MCM3, MRE11, MSH6, MTDH, MTHFD1, MYBBP1A, MYH9, MYO6, NEK9, NME1, NME2, NOC3L, NOL9, NOP56, NOP58, NPLOC4, NSFL1C, NUCLEOLIN, NUDC, NUMA1, OGA, OGT, PABPC1, PAPOLA, PARP1, PCBP1, PCBP2, PDCD5, PDLIM1, PDLIM5, PFAS, PFN1, PGRMC2, PHB2, PHF6, PHGDH, PKN2, PLS3, POLD1, POLR1A, POLR2A, POLR2B, PPP6R3, PRDX1, PRDX3, PREB, PRKAR2A, PRKDC, PRPF6, PRPF8, PTMA, PTPN1, PYGL, RAB10, RAB11B, RAB1A, RAB1B, RAB3GAP2, RAB5C, RAB6A, RAB7A, RAB9A, RACK1, RAD50, RANBP1, RANBP2, RANGAP1, RBM25, RCC2, RHEB, RHOA, RPAP3, RPL10, RPL11, RPL13, RPL15, RPL17, RPL18, RPL19, RPL21, RPL23, RPL23A, RPL24, RPL26, RPL27, RPL27A, RPL28, RPL3, RPL31, RPL32, RPL34, RPL35, RPL36, RPL36A, RPL37A, RPL38, RPL4, RPL6, RPL8, RPN1, RPS11, RPS12, RPS13, RPS14, RPS15A, RPS16, RPS18, RPS19, RPS2, RPS20, RPS23, RPS24, RPS25, RPS26, RPS27A, RPS27L, RPS29, RPS3, RPS3A, RPS4X, RPS6, RPS8, RPS9, RRP12, RUVBL1, SAR1A, SCYL1, SEC23IP, SEC63, SERBP1, SF3B1, SH3GL1, SLC25A13, SLC25A3, SLC25A5, SLC3A2, SMC1A, SMC2, SMC4, SND1, SNRNP200, SNRPE, SNX9, SPART, SRP68, SRPRA, SSRP1, STAT1, STMN1, SUGT1, SYAP1, TAGLN2, TBC1D4, TCP1, THOC2, TIPRL, TLN1, TMA16, TMPO, TNPO1, TOMM22, TOMM70, TOP1, TPR, TUBB4B, TUFM, TXNL1, U2SURP, UBA1, UBE2M, UBE2O, UBXN4, UFL1, UNC45A, UPF1, UPF3B, USO1, USP10, USP15, VAPB, VCL, VDAC2, WDR6, WDR77, XPOT, YBX1, YWHAE, ZC3HAV1, ZYX

Column: 44320_2024_37_MOESM6_ESM.xlsx-Rab2A-GTP_Interactors-genes
Genes (347): ABCD3, ABCF1, ACACA, ACADM, ACAT1, ACBD3, ACSL3, ACTG1, AFDN, AGK, AHSA1, ALDH1B1, ALDH3A2, ALDOA, ANXA2, AP2B1, AP2M1, AP3D1, ARCN1, ARF1, ARHGAP1, ARPIN, ASCC3, ASNS, ASS1, ATAD3A, ATP1A1, ATP2A2, ATP5F1A, ATP5F1B, ATP5F1C, ATP6V1A, ATXN2L, BAX, CACYBP, CAD, CBR1, CCDC47, CCT8, CD2AP, CDC37, CHD4, CHMP4B, CHMP5, CIAPIN1, CISD1, CKAP4, CKAP5, CKB, CNN3, CNOT1, COPG2, CORO1B, COXFA4, CPSF3, CRK, CRKL, CSDE1, CTNND1, CTPS1, CTTN, CYB5B, CYB5R3, DBNL, DBT, DDX18, DDX3X, DDX54, DEK, DHX15, DHX29, DNM1L, DSG2, EEF1A1, EEF1G, EEF2, EFHD2, EGLN1, EIF4A1, EIF4B, EIF4G1, EIF4G2, EIF4H, EIF5, EIF5A, EIF5B, EMD, ENO1, EPB41, EPB41L2, EPS15L1, ESYT1, ESYT2, EXOC2, EZR, FAF2, FANCI, FASN, FERMT2, FHL1, GAPDH, GAPVD1, GCN1, GEMIN5, GNL3, GORASP2, GTPBP4, H1-10, HACL2, HBS1L, HDLBP, HEATR3, HK1, HK2, HNRNPD, HNRNPK, HNRNPU, HSP90AA1, HSP90AB1, HSP90B1, HSPA1A, HSPA4, HSPA4L, HSPA5, HSPA8, HSPA9, HSPD1, HSPH1, HUWE1, IARS2, IFIT5, IGF2R, IMMT, IPO5, IPO7, IPO9, IRS4, JUP, KIF11, KIF5B, KPNB1, KTN1, LARP1, LAS1L, LDHA, LDHB, LETM1, LMAN1, LRPPRC, LRRC59, LUC7L2, LUC7L3, LYAR, LYPLA2, MAP4, MARCKS, MARCKSL1, MCCC2, MCM3, MCM7, MDH2, MDN1, MRE11, MSH6, MTDH, MTHFD1, MTHFD1L, MYBBP1A, MYH9, NCAPG, NME1, NME2, NOC3L, NOP56, NOP58, NPM1, NUCLEOLIN, NUDC, NUDT5, NUMA1, OGT, OLA1, PA2G4, PABPC1, PAICS, PAPOLA, PARP1, PCBP1, PCBP2, PDIA3, PDLIM1, PDLIM5, PELO, PES1, PGK1, PGRMC2, PHB2, PHF6, PHGDH, PICALM, PKM, PKN2, PLIN3, PLS3, POLR2A, PPIA, PRDX1, PRDX3, PREB, PRKAR2A, PRKDC, PRPF6, PRPS1, PTPN1, RAB10, RAB1A, RAB21, RAB3GAP1, RAB3GAP2, RAB6A, RAB7A, RAB8A, RAC1, RACK1, RAD50, RANBP2, RANGAP1, RPAP3, RPL10, RPL11, RPL13, RPL13A, RPL15, RPL17, RPL18, RPL19, RPL22, RPL23, RPL23A, RPL24, RPL26, RPL27, RPL27A, RPL28, RPL3, RPL32, RPL34, RPL35, RPL36, RPL36A, RPL37A, RPL38, RPL4, RPL5, RPL6, RPL7, RPL7A, RPL8, RPS11, RPS13, RPS14, RPS15A, RPS16, RPS18, RPS2, RPS20, RPS23, RPS24, RPS25, RPS26, RPS27A, RPS29, RPS3, RPS3A, RPS4X, RPS5, RPS6, RPS7, RPS8, RPS9, RPSA, RRP12, RUVBL1, SAAL1, SAR1B, SEC23IP, SEC61B, SERBP1, SH3GL1, SLC25A1, SLC25A13, SLC25A3, SLC25A5, SLC3A2, SMC1A, SMC4, SND1, SNRNP200, SNRPA1, SNX9, SRP68, SRP9, SRPRA, SRPRB, SSB, SSRP1, ST13, STMN1, SUCLG1, SUGT1, TAGLN2, TBC1D15, TBL2, TCP1, TES, THOC2, TIPRL, TLN1, TMPO, TMX1, TNPO1, TOMM22, TPR, TRIP13, TUBB4B, TUFM, TXLNG, TXNL1, UBE2M, UNC45A, USO1, USP10, USP15, USP9X, VAMP7, VAPA, VAPB, VCL, WDR11, WDR44, WDR77, XPO1, XPOT, YKT6, YWHAE, ZC3HAV1, ZYX

Column: 44320_2024_37_MOESM6_ESM.xlsx-Rab2A-GDP_Interactors-genes
Genes (331): ABCD3, ABCF1, ABCF2, ACACA, ACADM, ACAT1, ACBD3, ACSL3, ACTG1, ADD1, ADD3, AGK, AHSA1, AIFM1, ALDH3A2, ALDOA, ANXA2, AP3D1, ARCN1, ARF1, ARF4, ARHGAP1, ASS1, ATP1A1, ATP2A2, ATP5F1A, ATP5F1B, ATP5F1C, ATXN2L, BPNT1, BSG, BUB3, CACYBP, CAD, CANX, CBR1, CCDC47, CCT8, CD2AP, CDC37, CHD4, CHERP, CHMP4B, CHMP5, CIAPIN1, CISD2, CKAP4, CKAP5, CKB, CNN3, CNP, COPG2, CORO1B, CPSF3, CRK, CRKL, CS, CSDE1, CSE1L, CTNND1, CTPS1, CTTN, CYB5B, CYB5R1, CYB5R3, DBNL, DDX18, DDX3X, DDX54, DEK, DHX15, DNM1L, DPYSL4, EEF1A1, EEF1G, EEF2, EFHD2, EGLN1, EIF3G, EIF4A1, EIF4B, EIF4G1, EIF4G2, EIF4H, EIF5, EIF5A, EIF5B, EMD, ENO1, EPB41, EPB41L2, EPS15L1, ESYT1, ESYT2, EZR, FAF2, FANCI, FASN, FERMT2, FHL1, FLNB, GAPDH, GAPVD1, GCN1, GEMIN5, GORASP2, GTPBP4, H1-10, HBS1L, HDLBP, HEATR3, HK1, HSP90AA1, HSP90AB1, HSP90B1, HSPA1A, HSPA5, HSPA8, HSPA9, HSPD1, HSPH1, HUWE1, IARS2, IDH2, IGF2R, IPO5, IPO7, IPO9, IRS4, JPT2, KIF5B, KPNB1, KTN1, LARP1, LAS1L, LDHA, LETM1, LMAN1, LRPPRC, LRRC40, LRRC59, LUC7L2, LUC7L3, LYAR, LYPLA2, MAP4, MARCKS, MARCKSL1, MCCC2, MCM3, MRE11, MSH6, MTDH, MTHFD1, MYBBP1A, MYH9, MYO6, NME1, NME2, NOC3L, NOP56, NOP58, NSDHL, NUCLEOLIN, NUDC, NUMA1, OGT, PA2G4, PABPC1, PAPOLA, PARP1, PCBP1, PCBP2, PDLIM1, PDLIM5, PELO, PEX19, PGK1, PGRMC2, PHF6, PHGDH, PICALM, PKM, PKN2, PLIN3, PLS3, POLR2A, POLR2B, PPIA, PRDX1, PRDX3, PREB, PRKAR2A, PRKDC, PRPF6, PSMC2, PTPN1, RAB11A, RAB14, RAB1A, RAB21, RAB3GAP1, RAB3GAP2, RAB6A, RAB7A, RACK1, RAD50, RAN, RANBP2, RANGAP1, RDX, RPAP3, RPL10, RPL11, RPL13, RPL13A, RPL17, RPL18, RPL21, RPL22, RPL23, RPL23A, RPL24, RPL26, RPL27, RPL27A, RPL28, RPL3, RPL32, RPL34, RPL35, RPL36, RPL36A, RPL37A, RPL38, RPL4, RPL5, RPL6, RPL7, RPL7A, RPL8, RPS11, RPS13, RPS14, RPS15A, RPS16, RPS18, RPS19, RPS2, RPS20, RPS23, RPS24, RPS25, RPS26, RPS27A, RPS29, RPS3, RPS3A, RPS4X, RPS5, RPS6, RPS8, RPS9, RPSA, RRM2, RRP12, RUVBL1, SAAL1, SAR1A, SAR1B, SEC23IP, SEC63, SEPTIN9, SERBP1, SF3B1, SH3GL1, SLC25A3, SLC25A5, SLC3A2, SMC1A, SMC4, SND1, SNRNP200, SNX2, SNX6, SNX9, SRP68, SRPRB, SSB, SSRP1, ST13, STAT1, STIP1, STMN1, SUGT1, SYAP1, TAGLN2, TBL2, TES, THOC2, TIPRL, TLN1, TMPO, TMX1, TNPO1, TOMM22, TPD52L2, TPR, TTC1, TUBB4B, TUFM, TXNL1, UBE2M, UFL1, UNC45A, UPF1, USO1, USP10, USP15, VAMP2, VAPB, VAT1, VCL, VDAC2, XPO1, XPO5, XPOT, YKT6, YWHAE, ZC3HAV1, ZYX
